Gene lists read by software from the paper's tables and supplementary files (Rummagene). Names were converted to human gene symbols, whatever the organism studied; row order is not kept.

Genes (5): CYP7A1, FASN, GAPDH, IL6, SREBF1
Column: etm-22-02-10262.nxml--Genes
Caption: RT-qPCR reactions were conducted in triplicate. The primers used for RT-qPCR are shown in **Table I**  Primers for quantitative polymerase chain reactionFXR (NR1H4)SHP (NR0B2)CYP7A1BSEP (ABCB11)IL-6TNF-αSREBP1FASNGAPDH

Paper: PMC8200799
